Gene lists read by software from the paper's tables and supplementary files (Rummagene). Names were converted to human gene symbols, whatever the organism studied; row order is not kept.

Genes (2494): A1BG, AAAS, AAR2, AARS1, ABCB4, ABCB7, ABCD3, ABCE1, ABCF1, ABCF2, ABCF3, ABHD11, ABHD12, ABHD14B, ABHD18, ABI1, ABI2, ABLIM1, ACAA2, ACACA, ACAD9, ACADVL, ACAT1, ACAT2, ACBD3, ACIN1, ACLY, ACO2, ACOT7, ACOT8, ACOT9, ACP1, ACSL3, ACTA1, ACTG1, ACTL6A, ACTN1, ACTN4, ACTR1A, ACTR1B, ACTR2, ACTR3, ACY1, ADAMTS12, ADAR, ADH5, ADNP, ADO, ADSS2, AFG2A, AFG2B, AFG3L2, AGK, AGL, AGPAT2, AGPS, AGRN, AHCY, AHNAK, AHNAK2, AHSA1, AIFM1, AIFM2, AIMP1, AIMP2, AIP, AK2, AK3, AKAP17A, AKAP8L, AKR1A1, ALCAM, ALDH18A1, ALDH1B1, ALDH3A2, ALDH5A1, ALDH6A1, ALDH7A1, ALDH9A1, ALDOA, ALG1, ALG10B, ALG11, ALG2, ALG8, ALYREF, AMPD2, AMZ2, ANGPTL2, ANKHD1, ANKRD28, ANKRD52, ANO6, ANP32A, ANP32B, ANXA1, ANXA11, ANXA2, ANXA4, ANXA5, ANXA6, ANXA7, AP1B1, AP1G1, AP1G2, AP2A1, AP2B1, AP2M1, AP2S1, AP3B1, AP3D1, APEX1, API5, APIP, APMAP, APOD, APOOL, ARCN1, ARF3, ARF4, ARF6, ARFGAP1, ARFGAP2, ARFGAP3, ARFGEF1, ARGLU1, ARHGAP1, ARHGAP28, ARHGDIA, ARHGEF1, ARHGEF15, ARHGEF2, ARHGEF39, ARHGEF40, ARHGEF6, ARHGEF7, ARID1A, ARID5A, ARIH1, ARL1, ARL13B, ARL3, ARL6IP4, ARL8B, ARMC10, ARMC9, ARMCX1, ARMCX2, ARMCX3, ARPC3, ARPC4, ASMTL, ASNS, ASPH, ASPHD2, ATAD3A, ATAD3B, ATAT1, ATG2B, ATG9A, ATIC, ATL3, ATM, ATOX1, ATP1A1, ATP1B1, ATP1B3, ATP2A2, ATP2C1, ATP5F1A, ATP5F1B, ATP5F1C, ATP5F1D, ATP5MF, ATP5MG, ATP5MJ, ATP5MK, ATP5PD, ATP5PF, ATP5PO, ATP6AP1, ATP6AP2, ATP6V0A1, ATP6V0A2, ATP6V0C, ATP6V0D1, ATP6V1A, ATP6V1B2, ATP6V1C1, ATP6V1D, ATP6V1E1, ATP6V1E2, ATP6V1F, ATP6V1G1, ATP6V1H, ATR, ATXN10, ATXN2L, AUP1, AURKA, AURKB, AXL, B3GNT2, B4GALNT1, BAG2, BAG3, BAG6, BAIAP2, BANF1, BARD1, BBS7, BCAM, BCAS2, BCAT1, BCCIP, BCKDK, BCL2L2, BCLAF1, BCR, BDH1, BIRC5, BLTP3A, BLVRB, BMS1, BOLA2, BOP1, BORCS7, BRAT1, BRD9, BRINP2, BRIX1, BSG, BTAF1, BUB3, BUD31, BZW1, BZW2, C1QBP, C1orf35, C3, C5orf15, C6orf120, C8orf82, CAB39, CACNB2, CACTIN, CACYBP, CAD, CADM1, CALB2, CALD1, CALM2, CALR, CALU, CAMK2B, CAMK2G, CAND1, CANX, CAP1, CAPN1, CAPN2, CAPN5, CAPNS1, CAPZA1, CAPZB, CARS1, CASK, CAT, CAVIN1, CBFB, CBL, CBR1, CBS, CBX3, CBX5, CBX8, CC2D1A, CCAR2, CCDC22, CCDC34, CCDC47, CCDC9B, CCN1, CCN2, CCNA2, CCNB1, CCNK, CCT2, CCT3, CCT4, CCT5, CCT6A, CCT7, CCT8, CCZ1, CD109, CD151, CD2AP, CD2BP2, CD81, CD9, CDC123, CDC20, CDC27, CDC37, CDC42, CDC42EP1, CDC45, CDC5L, CDC6, CDH2, CDIPT, CDK1, CDK11B, CDK12, CDK16, CDK19, CDK9, CDS2, CDV3, CEBPZ, CEMIP2, CENPM, CEP112, CEP131, CEP152, CEP290, CEP76, CFDP1, CFL1, CHD1, CHD4, CHEK1, CHERP, CHMP6, CHMP7, CHORDC1, CHP1, CHPF, CHRAC1, CHSY1, CHUK, CIAO2B, CIAPIN1, CIP2A, CISD1, CISD2, CIT, CKAP4, CKAP5, CLASP1, CLASP2, CLCN7, CLEC11A, CLIC1, CLIC4, CLN6, CLNS1A, CLPB, CLPTM1, CLPTM1L, CLPX, CLTA, CLTB, CLTC, CLUH, CMSS1, CMTM6, CNIH4, CNN1, CNN2, CNN3, CNNM2, CNNM3, CNOT1, CNOT10, CNOT12, CNOT3, CNOT9, CNP, COA7, COG1, COG2, COG6, COIL, COLGALT1, COMMD2, COMMD3, COMMD4, COMMD5, COMMD7, COMTD1, COPA, COPB1, COPB2, COPE, COPG1, COPG2, COPS2, COPS4, COPZ1, COQ10B, COQ8B, CORO1B, COTL1, COX15, COX4I1, COX5A, COX5B, COX6A1, COX6B1, COX7A2, COXFA4, CPA4, CPNE1, CPNE3, CPNE4, CPOX, CPSF1, CPSF3, CPSF4, CPSF6, CPSF7, CREBBP, CRIPT, CRKL, CRNKL1, CRTAP, CRYZL1, CS, CSDE1, CSE1L, CSNK1A1, CSNK1D, CSNK1G3, CSPG4, CSRP1, CSRP2, CSTB, CSTF2, CT45A5, CTBP2, CTC1, CTNNA1, CTNNB1, CTNNBL1, CTNND1, CTPS1, CTSA, CTSB, CTSC, CTSF, CTTNBP2, CTTNBP2NL, CUL1, CUL2, CUL3, CUL4A, CUL5, CUL7, CWC25, CWF19L2, CYB5B, CYB5R3, CYBC1, CYC1, CYCS, CYFIP1, CYFIP2, CYP51A1, CYTH3, DAD1, DAG1, DARS1, DARS2, DBI, DCAF8, DCP1B, DCPH1, DCTN1, DCTN2, DCTN4, DCTN5, DCUN1D5, DCXR, DDB1, DDOST, DDT, DDX1, DDX10, DDX17, DDX18, DDX20, DDX21, DDX23, DDX24, DDX25, DDX27, DDX28, DDX39B, DDX3X, DDX41, DDX42, DDX46, DDX47, DDX5, DDX52, DDX56, DDX59, DDX6, DECR2, DEK, DENR, DEPDC1, DEPDC1B, DERA, DHCR24, DHCR7, DHODH, DHRS2, DHRS7B, DHX15, DHX30, DHX35, DHX36, DHX40, DHX8, DHX9, DIABLO, DIMT1, DIP2B, DIS3, DIS3L2, DKC1, DLD, DLG1, DLGAP5, DLST, DMXL1, DNA2, DNAAF5, DNAH10, DNAJA1, DNAJA2, DNAJA3, DNAJB1, DNAJB11, DNAJB12, DNAJB14, DNAJB2, DNAJB5, DNAJB6, DNAJC10, DNAJC11, DNAJC13, DNAJC16, DNAJC7, DNAJC9, DNM1L, DNM2, DNM3, DNPEP, DOCK1, DOCK7, DOK1, DPM1, DPP3, DPYSL2, DPYSL3, DPYSL4, DRAP1, DRG1, DRG2, DSG2, DST, DTL, DTNBP1, DTYMK, DUSP11, DUSP3, DUSP9, DUT, DYNC1H1, DYNC1I2, DYNC1LI2, DYNLRB1, DYNLT5, DYSF, ECH1, ECI2, ECM1, ECPAS, EDC3, EDC4, EDIL3, EDRF1, EEA1, EEF1A1, EEF1A2, EEF1B2, EEF1D, EEF1G, EEF2, EFHD2, EFNB3, EFTUD2, EGLN2, EHD1, EHD2, EHD4, EI24, EIF1, EIF2A, EIF2AK4, EIF2B1, EIF2B2, EIF2B3, EIF2B4, EIF2B5, EIF2S1, EIF2S2, EIF2S3, EIF3A, EIF3B, EIF3CL, EIF3D, EIF3E, EIF3F, EIF3G, EIF3H, EIF3I, EIF3K, EIF3L, EIF3M, EIF4A1, EIF4A2, EIF4A3, EIF4E, EIF4E2, EIF4EBP1, EIF4G1, EIF4G2, EIF4H, EIF5, EIF5A, EIF5B, ELAVL1, ELFN1, ELMO2, ELOB, ELOC, ELOVL1, ELP1, ELP3, ELP4, EMC1, EMC10, EMC4, EML4, ENC1, ENKD1, ENO1, ENSA, ENY2, EP300, EPB41L2, EPHB2, EPHX1, EPRS1, EPS15, ERAL1, ERBIN, ERCC1, ERCC2, ERCC3, ERF, ERGIC1, ERH, ERLIN1, ERO1A, ERP29, ERP44, ESYT1, ESYT2, ETFA, ETFB, ETV3, ETV6, EWSR1, EXO1, EXOC1, EXOC2, EXOC3L2, EXOC4, EXOC5, EXOC7, EXOSC1, EXT2, EZHIP, EZR, F2, FABP5, FADS1, FADS2, FAF2, FAM120B, FAM133A, FAM162A, FAM20B, FAM91A1, FANCA, FANCD2, FANCG, FANCI, FAR1, FARSB, FASN, FASTKD2, FASTKD4, FASTKD5, FAU, FBL, FBLN1, FBXL12, FBXL18, FBXO21, FBXO22, FBXO31, FBXO5, FDFT1, FDXR, FECH, FEN1, FH, FHL1, FHL2, FHL3, FHOD1, FIS1, FKBP2, FKBP3, FKBP4, FLCN, FLII, FLNA, FLNB, FLNC, FLOT1, FLOT2, FMNL1, FN1, FN3KRP, FNBP1L, FOXK1, FOXM1, FOXRED1, FRG1, FRMD4A, FRYL, FSCN1, FTSJ1, FUBP1, FUBP3, FXR1, G3BP1, G6PD, GADD45GIP1, GALC, GALK1, GALK2, GALNT16, GALNT2, GALNT7, GANAB, GAPDH, GAR1, GARS1, GART, GATAD2B, GBA1, GBF1, GCA, GCC1, GCC2, GCDH, GCN1, GDI2, GEMIN4, GEMIN5, GET3, GFER, GFM1, GFPT1, GGA1, GGA2, GGCX, GHITM, GIGYF2, GIT1, GIT2, GLG1, GLI2, GLO1, GLOD4, GLRX, GLRX3, GLS, GLUD1, GMEB1, GMFB, GMPPA, GMPPB, GMPS, GNA12, GNAI2, GNAS, GNB1L, GNL3L, GNPAT, GOLGA2, GOLGB1, GOLT1B, GPAA1, GPAT4, GPATCH1, GPATCH11, GPC1, GPC4, GPD2, GPHN, GPI, GPR107, GPR143, GPS1, GPT, GPX1, GPX4, GPX8, GRB10, GRB2, GRHPR, GRK2, GRPEL1, GRSF1, GSDMD, GSK3B, GSPT1, GSR, GSS, GSTK1, GSTO1, GSTP1, GTF2B, GTF2F2, GTF2I, GTF3C1, GTF3C2, GTF3C5, GTPBP1, GXYLT1, GYS1, H1-0, H1-1, H1-10, H1-3, H2AC11, H2AZ1, H2BC18, H3C15, H4C1, HACD2, HACD3, HACL2, HADHA, HADHB, HAGH, HAPLN1, HARS1, HAT1, HAUS5, HAX1, HBA1, HBG1, HCFC1, HDAC1, HDAC2, HDAC6, HDAC8, HDDC2, HDGF, HDLBP, HEATR1, HEBP1, HECTD1, HECTD2, HERC1, HERC4, HEXIM1, HIBADH, HIBCH, HK1, HLA-B, HLA-C, HLTF, HM13, HMGB1, HMMR, HNRNPA1, HNRNPA2B1, HNRNPA3, HNRNPAB, HNRNPC, HNRNPD, HNRNPF, HNRNPH1, HNRNPH2, HNRNPH3, HNRNPK, HNRNPL, HNRNPM, HNRNPR, HNRNPU, HNRNPUL1, HNRNPUL2, HPRT1, HSBP1, HSD17B10, HSD17B11, HSD17B12, HSD17B4, HSDL1, HSDL2, HSP90AA1, HSP90AB1, HSP90B1, HSPA14, HSPA1A, HSPA4, HSPA5, HSPA8, HSPA9, HSPB1, HSPB8, HSPBP1, HSPD1, HSPE1, HSPH1, HTATIP2, HTATSF1, HUWE1, HYDIN, HYOU1, IARS1, ICMT, ID1, IDH1, IDH3A, IDH3B, IER3IP1, IFI16, IFIT5, IFT140, IGBP1, IGF1R, IGF2BP2, IGF2R, IK, IKBIP, IL18, ILF2, ILF3, ILK, ILKAP, IMMT, IMP3, IMP4, IMPDH2, INPP4A, INPP5E, INPP5K, INTS11, INTS6, IPO11, IPO4, IPO5, IPO7, IPO9, IQCB1, IQGAP1, IQGAP3, IRAG2, IRAK1, IRF2BP2, ISOC2, ITGA2, ITGA3, ITGA5, ITGAV, ITGB1, ITGB5, ITIH2, ITPA, ITPRIPL2, JAK1, JPT1, KALRN, KANK2, KARS1, KAT2A, KCNIP4, KCNN4, KCTD21, KCTD7, KDELR1, KDELR2, KDELR3, KEAP1, KHDRBS1, KHSRP, KIAA1217, KIDINS220, KIF15, KIF1B, KIF22, KIF23, KIF2A, KIF2C, KIF4A, KIF5B, KIFC1, KIRREL1, KLC1, KLC4, KLF13, KLHDC8B, KLHL22, KMT2E, KNTC1, KPNA1, KPNA2, KPNA3, KPNB1, KSR1, KTN1, LACTB, LAMA5, LAMB2, LAMB3, LAMC2, LAMP1, LAMP2, LAMTOR1, LAMTOR2, LAMTOR3, LANCL1, LANCL2, LAP3, LARGE1, LARP1, LARP4, LARS1, LASP1, LBR, LDHA, LDHB, LEMD2, LEMD3, LEPROT, LETMD1, LGALS1, LGALS3BP, LIG1, LIG3, LIMS1, LINS1, LMAN1, LMAN2, LMAN2L, LMCD1, LMNA, LMNB1, LMNB2, LONP2, LOXL4, LPCAT1, LPCAT4, LPGAT1, LRIG3, LRP1, LRPAP1, LRPPRC, LRRC40, LRRC47, LRRC4B, LRRC59, LRRC8A, LRRC8E, LRRIQ3, LRWD1, LSG1, LSM12, LSM4, LSS, LTA4H, LTN1, LUC7L, LUC7L2, LUC7L3, LYPLA2, LYPLAL1, LZTFL1, M6PR, MACF1, MACO1, MACROH2A1, MAD2L1, MAGEA4, MAGEA8, MAGEB2, MAGEC1, MAGED1, MAGED2, MAGEF1, MAGOHB, MAGT1, MAIP1, MAN2A1, MANF, MAP1A, MAP1B, MAP1LC3B2, MAP4, MAP4K3, MAPK1, MAPK3, MAPRE3, MAT2A, MAT2B, MATK, MATR3, MAZ, MBOAT2, MBOAT7, MCAM, MCCC2, MCL1, MCM2, MCM3, MCM4, MCM5, MCM6, MCM7, MCMBP, MCTS1, MDC1, MDH1, MDH2, MDN1, ME2, MED1, MED10, MED12, MED13, MED14, MED15, MED16, MED17, MED19, MED20, MED21, MED23, MED24, MED25, MED27, MED28, MED29, MED30, MED31, MED4, MED7, MED9, MELK, MEMO1, METTL1, MFN1, MGST1, MGST3, MICAL2, MICOS13, MIF, MIMS1, MINPP1, MIOS, MKI67, MLEC, MLLT11, MMP12, MMP14, MMS19, MNS1, MOGS, MON1B, MON2, MORF4L1, MOV10, MPC2, MPDU1, MPG, MPP1, MPST, MRC2, MRE11, MRFAP1, MROH1, MROH6, MRPL1, MRPL11, MRPL12, MRPL13, MRPL14, MRPL15, MRPL17, MRPL19, MRPL28, MRPL3, MRPL33, MRPL37, MRPL39, MRPL4, MRPL40, MRPL41, MRPL43, MRPL44, MRPL45, MRPL47, MRPL48, MRPL49, MRPL57, MRPS16, MRPS17, MRPS2, MRPS22, MRPS23, MRPS27, MRPS33, MRPS34, MRPS7, MSH2, MSH6, MSL1, MSN, MT-ATP6, MT-CO2, MT-CYB, MT-ND1, MT-ND4, MTA2, MTAP, MTCH2, MTDH, MTG1, MTHFD1, MTHFD1L, MTHFD2, MTOR, MTPAP, MTPN, MTREX, MTRFR, MTX2, MVP, MYADM, MYB, MYBBP1A, MYBL1, MYCBP, MYDGF, MYH10, MYH9, MYL12B, MYL6, MYL6B, MYO19, MYO1B, MYOF, NAA15, NAA25, NAA30, NAA35, NAA38, NAA40, NACA, NANS, NAP1L1, NAP1L4, NAPA, NARF, NARS1, NASP, NAT10, NAT14, NBDY, NCAPD2, NCAPG, NCAPG2, NCAPH, NCBP1, NCBP2AS2, NCEH1, NCKAP1, NCOA2, NCOA3, NCOR2, NDC80, NDN, NDRG1, NDRG3, NDUFA10, NDUFA11, NDUFA12, NDUFA13, NDUFA2, NDUFA5, NDUFA8, NDUFA9, NDUFAB1, NDUFAF3, NDUFAF4, NDUFAF6, NDUFB1, NDUFB3, NDUFB4, NDUFB5, NDUFB8, NDUFS1, NDUFS2, NDUFS3, NDUFS5, NDUFS8, NDUFV1, NEB, NEDD4, NEK2, NEK7, NELFB, NEMF, NENF, NES, NEU1, NEURL1B, NF2, NFXL1, NHERF1, NHLRC2, NIFK, NIPSNAP1, NIT2, NKAP, NLN, NLRX1, NME2, NME7, NMT1, NNMT, NNT, NOC2L, NOC4L, NOL6, NOL9, NOMO2, NONO, NOP2, NOP58, NOSIP, NPEPPS, NPLOC4, NPM1, NPNT, NPTN, NQO1, NRAS, NRBP1, NRDC, NRDE2, NSDHL, NSF, NSFL1C, NSMCE2, NSUN2, NSUN3, NSUN5, NT5DC2, NTAQ1, NTPCR, NUBP2, NUCB2, NUCLEOLIN, NUDC, NUDCD1, NUDT16L1, NUDT21, NUDT5, NUDT9, NUF2, NUFIP2, NUMA1, NUP155, NUP188, NUP205, NUP210, NUP214, NUP54, NUP85, NUP93, NUP98, NXF1, NYNRIN, OAT, OCIAD2, OCLN, OCRL, OGDH, OGFR, OGT, OLA1, OPA1, OR52A5, ORC4, OSBPL10, OSBPL11, OSBPL8, OSBPL9, OSGEP, OTUB1, OTUD7A, OTULINL, OXNAD1, P3H1, P4HA1, P4HA2, P4HB, PA2G4, PAAF1, PABPC1, PABPC4, PAFAH1B2, PAFAH1B3, PAGE2, PAICS, PAK2, PAK4, PALLD, PALM2AKAP2, PAM, PANK4, PAPOLA, PAPSS1, PAPSS2, PARD3, PARK7, PARL, PARP1, PARP14, PARP9, PARS2, PARVG, PATJ, PATL1, PBDC1, PCBP1, PCBP2, PCID2, PCIF1, PCK2, PCMT1, PCNA, PCYOX1, PCYOX1L, PDAP1, PDCD10, PDCD11, PDCD5, PDCD6, PDCD6IP, PDCL3, PDHA1, PDHB, PDIA3, PDIA4, PDIA6, PDLIM2, PDLIM4, PDLIM5, PDLIM7, PDP1, PDS5A, PDXK, PDZD11, PEA15, PEBP1, PEF1, PELO, PELP1, PES1, PEX11B, PFAS, PFDN1, PFDN2, PFDN4, PFDN5, PFDN6, PFKFB4, PFKM, PFKP, PFN1, PFN2, PGAM4, PGAM5, PGD, PGK1, PGM1, PGM3, PGRMC1, PGRMC2, PGS1, PHB1, PHB2, PHF6, PHGDH, PHKG2, PI4K2A, PI4KA, PICALM, PIGQ, PIGS, PIGT, PIK3R4, PIP4P1, PISD, PITPNB, PKM, PKN1, PKN2, PKP2, PKP3, PLAA, PLAT, PLAU, PLCD1, PLD1, PLD3, PLEC, PLEKHA4, PLEKHA5, PLIN3, PLK1, PLOD1, PLOD3, PLPBP, PLS3, PLXNA1, PLXNB2, PML, PMPCA, PMPCB, PNKD, PNN, PNP, PNPLA6, POLD1, POLDIP2, POLDIP3, POLR1C, POLR1F, POLR2A, POLR2B, POLRMT, POP4, POR, PPA1, PPFIBP1, PPIA, PPIB, PPIC, PPID, PPIF, PPIG, PPIH, PPIL2, PPIL3, PPIL4, PPM1G, PPM1M, PPME1, PPOX, PPP1CA, PPP1CB, PPP1CC, PPP1R13L, PPP1R7, PPP2CB, PPP2R1A, PPP2R2A, PPP3CA, PPP4R1, PPP6R1, PPP6R3, PPT1, PRAF2, PRAME, PRCP, PRDX1, PRDX2, PRDX3, PRDX5, PRDX6, PRELID1, PRIM1, PRIM2, PRKAA1, PRKACA, PRKACB, PRKAR1A, PRKAR2B, PRKCQ, PRKCSH, PRKD2, PRKDC, PRKRA, PRMT1, PRMT5, PROB1, PROCR, PRORP, PRPF19, PRPF31, PRPF38A, PRPF38B, PRPF40A, PRPF6, PRPF8, PRPSAP1, PRRC2A, PRRC2C, PSAP, PSAT1, PSIP1, PSMA1, PSMA3, PSMA4, PSMA5, PSMA6, PSMA7, PSMB2, PSMB6, PSMB7, PSMB8, PSMC1, PSMC2, PSMC3, PSMC4, PSMC5, PSMC6, PSMD1, PSMD11, PSMD12, PSMD13, PSMD14, PSMD2, PSMD3, PSMD6, PSMD7, PSMD8, PSME1, PSME2, PSME3, PSME4, PSMF1, PTBP1, PTDSS1, PTGES2, PTGES3, PTGFRN, PTGIS, PTK2, PTK7, PTMA, PTMS, PTOV1, PTPA, PTPMT1, PTPN1, PTPN11, PTPN14, PTPN23, PTPRF, PTPRK, PTRH2, PUF60, PUM1, PUS1, PWP2, PXDN, PXMP2, PYCR1, PYGL, PYM1, PZP, QKI, QNG1, QPCTL, QRICH1, QTRT2, RAB10, RAB11B, RAB12, RAB13, RAB14, RAB1A, RAB23, RAB27A, RAB2A, RAB31, RAB32, RAB34, RAB4A, RAB5C, RAB6A, RAB7A, RAB8A, RAC1, RACGAP1, RACK1, RAD23B, RAD54L, RAF1, RAI14, RALA, RALY, RAN, RANBP1, RANBP2, RANGAP1, RAP1A, RAP1GDS1, RAP2B, RARS1, RASA4, RAVER1, RAVER2, RB1, RBBP4, RBM17, RBM25, RBM26, RBM27, RBM39, RBM8A, RBMX, RBP1, RBPMS2, RCC1, RCC2, RCN1, RCN2, RDH14, RECQL, RECQL5, RER1, REXO5, RFC1, RFC2, RFC3, RFC4, RFC5, RFWD3, RHBDD2, RHBDF2, RHOB, RHOF, RHOT1, RHOT2, RHPN2, RIC8A, RICTOR, RIN1, RING1, RIOX1, RIPK1, RIPK2, RMC1, RNASEL, RNF213, RNF25, RNF26, RNH1, RNPEP, RNPS1, ROCK2, ROGDI, RP2, RP9, RPA1, RPA2, RPA3, RPE, RPF2, RPL10, RPL10A, RPL12, RPL13, RPL13A, RPL14, RPL15, RPL17, RPL18, RPL18A, RPL19, RPL21, RPL22, RPL22L1, RPL23, RPL23A, RPL24, RPL26L1, RPL27, RPL27A, RPL28, RPL30, RPL31, RPL32, RPL34, RPL35A, RPL36, RPL36AL, RPL38, RPL4, RPL5, RPL6, RPL7, RPL7A, RPL8, RPL9, RPLP0, RPLP1, RPLP2, RPN1, RPN2, RPP30, RPS10, RPS11, RPS12, RPS13, RPS14, RPS15A, RPS16, RPS17, RPS18, RPS19, RPS19BP1, RPS2, RPS20, RPS21, RPS23, RPS24, RPS25, RPS26, RPS27L, RPS28, RPS29, RPS3, RPS3A, RPS4X, RPS5, RPS6, RPS6KA3, RPS6KA5, RPS7, RPS8, RPS9, RPSA, RRAS, RRBP1, RRM1, RRM2, RRP12, RSL1D1, RSRC1, RSRC2, RSU1, RTCB, RTN1, RTN4, RTRAF, RUNX1, RUSF1, RUVBL1, RUVBL2, RWDD2B, RXRB, S100A10, S100A4, SAAL1, SACK1D, SACM1L, SACS, SAE1, SAFB2, SAMD11, SAMM50, SAP30BP, SAPCD2, SAR1A, SARNP, SART1, SART3, SBDS, SCARB2, SCCPDH, SCD, SCFD1, SCG2, SCLT1, SCP2, SCPEP1, SCYL1, SDC1, SDF2, SDF4, SDHA, SDHB, SEC11A, SEC13, SEC22B, SEC23A, SEC23B, SEC23IP, SEC24B, SEC24C, SEC24D, SEC31A, SEC61A1, SEC61G, SEC63, SEH1L, SELENOF, SELENOI, SENP2, SEPTIN10, SEPTIN11, SEPTIN2, SEPTIN5, SEPTIN6, SEPTIN7, SEPTIN8, SEPTIN9, SERBP1, SERPINC1, SERPINE1, SERPINH1, SESN3, SET, SETD3, SETD9, SF1, SF3A1, SF3A2, SF3A3, SF3B1, SF3B2, SF3B3, SF3B6, SFN, SFPQ, SFR1, SFSWAP, SFXN1, SFXN2, SFXN3, SFXN4, SFXN5, SGPL1, SGTA, SH3BGRL, SH3BGRL3, SH3BP4, SH3PXD2B, SHC1, SHKBP1, SHMT2, SIN3A, SIRT5, SKIC2, SKIC3, SKIC8, SKP1, SLAIN2, SLC12A7, SLC12A9, SLC16A1, SLC1A4, SLC1A5, SLC25A1, SLC25A11, SLC25A12, SLC25A13, SLC25A15, SLC25A17, SLC25A19, SLC25A22, SLC25A3, SLC25A33, SLC25A4, SLC25A40, SLC25A5, SLC25A6, SLC27A1, SLC27A4, SLC29A1, SLC2A1, SLC30A1, SLC35B2, SLC35E1, SLC38A2, SLC38A7, SLC39A14, SLC3A2, SLC43A3, SLC4A1AP, SLC5A6, SLC7A5, SLFN5, SLIRP, SLX9, SMAP1, SMARCA1, SMARCA4, SMARCA5, SMARCAL1, SMARCC1, SMC1A, SMC2, SMC3, SMC4, SMCHD1, SMG8, SMOC1, SMPD4, SMU1, SMYD5, SNAP47, SND1, SNRNP200, SNRNP27, SNRNP40, SNRNP70, SNRPA, SNRPA1, SNRPB, SNRPB2, SNRPD2, SNRPD3, SNRPE, SNU13, SNW1, SNX1, SNX13, SNX2, SNX3, SNX8, SOAT1, SOD1, SON, SORT1, SPARC, SPATS2, SPATS2L, SPC24, SPC25, SPCS1, SPCS2, SPCS3, SPIN1, SPTAN1, SPTBN1, SPTLC1, SQLE, SQSTM1, SRBD1, SREK1, SREK1IP1, SRI, SRP14, SRP68, SRP72, SRP9, SRPRA, SRPRB, SRPX, SRRM2, SRRT, SRSF1, SRSF11, SRSF3, SRSF9, SSB, SSBP1, SSR1, SSR3, SSR4, SSRP1, SSU72, ST13, STAM2, STARD13, STAT1, STAT3, STIM1, STIP1, STK24, STK38, STMN1, STOML2, STRAP, STT3A, STT3B, STUB1, STX17, STX5, STX8, STXBP3, SUB1, SUCLG1, SUFU, SULT1A1, SUMF2, SUN2, SUPT16H, SURF1, SURF4, SYMPK, SYNCRIP, SYNE2, SYNJ2BP, SYPL1, TAB2, TACC1, TADA1, TAF10, TAF15, TAF2, TAF6L, TAF8, TAGLN2, TALDO1, TANC1, TANC2, TANGO6, TAOK2, TAPBP, TARDBP, TARS1, TATDN1, TBC1D10B, TBC1D9B, TBCA, TBCB, TBCD, TBX15, TCAF1, TCEA1, TCEAL2, TCERG1, TCF12, TCHP, TCIRG1, TCOF1, TCP1, TCTN1, TECR, TELO2, TENM3, TFAM, TFB2M, TFE3, TFG, TFIP11, TFRC, TGFB1, TGFB2, TGFBRAP1, TGM2, TGOLN2, THBS1, THOC2, THOC3, THOC6, THRAP3, THYN1, TIMM10, TIMM10B, TIMM17A, TIMM17B, TIMM23, TIMM44, TIMM50, TIMP1, TIPRL, TK1, TKT, TLCD4, TLK1, TLN1, TM9SF1, TM9SF2, TM9SF3, TM9SF4, TMA16, TMBIM6, TMCC3, TMED1, TMED10, TMED5, TMED9, TMEM109, TMEM11, TMEM126A, TMEM131L, TMEM161A, TMEM163, TMEM177, TMEM263, TMEM33, TMEM39B, TMEM43, TMEM70, TMEM97, TMOD3, TMPO, TMT1B, TMTC3, TMX1, TMX2, TMX3, TNFAIP2, TNIK, TNKS, TNPO1, TNPO3, TNRC6B, TNS1, TNS2, TOM1, TOMM20, TOMM22, TOMM34, TOMM40, TOMM5, TOP1, TOP2A, TOP2B, TOP3B, TOR1AIP1, TOR4A, TOX4, TP53RK, TPI1, TPM1, TPM2, TPM3, TPP1, TPP2, TPR, TPRKB, TPST2, TPT1, TRA2A, TRAF2, TRAF7, TRAM1, TRAP1, TRAPPC3, TRAPPC5, TRIAP1, TRIM11, TRIM21, TRIM24, TRIM25, TRIM26, TRIM28, TRIM3, TRIM44, TRIM5, TRIO, TRIP10, TRIP13, TRMT1, TRMT10C, TRMT2B, TRMT5, TRPM7, TRRAP, TSEN34, TSG101, TSLIG3B, TSN, TSPYL5, TSR1, TTC21B, TTF2, TUBA1B, TUBA3C, TUBA4A, TUBAL3, TUBB, TUBB2A, TUBB3, TUBB4A, TUBB4B, TUBB6, TUBG1, TUBGCP2, TUBGCP3, TUBGCP4, TUBGCP6, TUFM, TWF1, TXN, TXNDC12, TXNDC17, TXNDC5, TXNDC9, TXNL1, TXNRD1, TXNRD2, TYK2, TYMS, U2AF1, U2AF2, U2SURP, UAP1, UAP1L1, UBA1, UBAC2, UBAP2L, UBC, UBE2C, UBE2G2, UBE2I, UBE2K, UBE2L3, UBE2L6, UBE2M, UBE2N, UBE2O, UBE3C, UBE4B, UBLCP1, UBR1, UBR2, UBR4, UBR5, UBR7, UBTF, UBXN1, UFD1, UFL1, UGDH, UGGT1, UGGT2, UGP2, UHRF1, UMPS, UNC45A, UNG, UPF1, UQCC1, UQCC2, UQCR10, UQCR11, UQCRB, UQCRC1, UQCRC2, UQCRQ, USO1, USP10, USP11, USP12, USP14, USP15, USP3, USP32, USP43, USP47, USP5, USP51, USP54, USP7, USP8, USP9X, UTP15, UTP20, UTP6, VAPA, VAPB, VARS1, VASP, VAT1, VAV1, VBP1, VCL, VCP, VDAC1, VDAC2, VDAC3, VIM, VIPAS39, VPS13A, VPS13C, VPS35, VPS39, VPS45, VPS4A, VPS4B, VPS51, VPS53, VRK2, VRK3, VTA1, VTI1B, VWA5A, VWA8, WAPL, WARS1, WASHC2A, WASHC5, WBP11, WDFY3, WDR1, WDR11, WDR12, WDR24, WDR26, WDR36, WDR59, WDR6, WDR7, WDR75, WDR77, WDR83, WFS1, WIPI2, WLS, WNK1, XAB2, XPNPEP1, XPO1, XPO5, XPO7, XPOT, XRCC1, XRCC5, XRCC6, XRN1, XRN2, YAP1, YARS1, YARS2, YBX3, YES1, YIF1B, YME1L1, YTHDC1, YTHDF1, YTHDF3, YWHAB, YWHAE, YWHAQ, YWHAZ, ZC3H15, ZC3HAV1, ZC3HC1, ZCCHC17, ZDHHC13, ZMAT2, ZMPSTE24, ZNF415, ZNF512, ZNFX1, ZRANB3, ZW10, ZWILCH, ZYG11B, ZYX
Column: 41594_2025_1581_MOESM3_ESM.xlsx-Suppl_Table_4_Sheet_3-Gene_Symbol

Genes (79): AIP, ALDOA, ANLN, ANXA1, APMAP, ARGLU1, ATP5F1A, ATP6V1A, ATP6V1B2, ATP6V1C1, ATP6V1D, ATP6V1E1, BAG2, BCAP31, CEP131, COA7, COPA, COPE, CTPS1, DMXL1, DNAJC10, DYNC1H1, EMC8, FARSA, FASN, FLOT2, GAPDH, GIT1, HADHA, HDAC6, HDLBP, HMGA2, HMMR, HNRNPC, HSPB1, HSPD1, ITGB1, KIF15, LMNA, LMNB1, LUC7L, MACO1, MAPK1, MAPK3, NASP, NDC80, NES, NOPCHAP1, NPM1, PALM, PELO, PGRMC1, PHB1, PHB2, PLEC, PPIA, PRKAR1A, RCC2, ROGDI, RPL27, RPL8, RPS3, RSL1D1, SAP30, SDC4, SEPTIN7, SEPTIN9, SLC25A5, SLC25A6, SSB, SSR3, SUB1, THRAP3, UFC1, VDAC1, VIM, WDR7, XRCC6, YWHAE
Column: 41594_2025_1581_MOESM3_ESM.xlsx-Suppl_Table_4_Sheet_7-Alpha_gene_mapping_s

Genes (79): AIP, ANLN, ANXA1, APMAP, ARGLU1, ARHGEF7, ATP5F1A, ATP6V1A, ATP6V1B2, ATP6V1C1, ATP6V1D, ATP6V1E1, ATP6V1E2, ATP6V1G1, BAG2, BCAP31, CEP131, COA7, COPA, COPE, CTPS1, DMXL1, DNAJA2, DNAJC10, DYNC1H1, EMC2, FARSA, FASN, FLOT1, GAPDH, HADHA, HDAC6, HDLBP, HMGA2, HMMR, HSPB1, HSPD1, ITGB1, KIF15, LMNA, LMNB1, LUC7L, MACO1, MAPK1, MAPK3, NASP, NDC80, NES, NOPCHAP1, NPM1, PELO, PGRMC1, PHB1, PHB2, PLEC, PPIA, PRKAR1A, RBMX, RCC2, ROGDI, RPL27, RPL7A, RPL8, RPS3, SAP30, SDC4, SEPTIN9, SLC25A5, SLC25A6, SSB, SSR3, SUB1, THRAP3, UFC1, VDAC1, VIM, WDR7, XRCC6, YWHAE
Column: 41594_2025_1581_MOESM3_ESM.xlsx-Suppl_Table_4_Sheet_7-Beta_gene_mapping_s

Paper: PMC12246789
